Paper: PMC11905603
Gene lists read by software from the paper's tables and supplementary files (Rummagene). Names were converted to human gene symbols, whatever the organism studied; row order is not kept.

Column: 13287_2025_4224_MOESM1_ESM.docx-1-Antibody
Genes (7): PTPRC, IL7R, CCR7, CD4, CD8A, CXCR3, CCR6

Column: 13287_2025_4224_MOESM1_ESM.docx-2-Antibody
Genes (6): SELL, CD8A, PTPRC, FOXP3, CD44, CD4

Column: 13287_2025_4224_MOESM1_ESM.docx-3-Gene
Genes (5): B2M, TBX21, FOXP3, GAPDH, GATA3
